Paper: PMC9241446 (part 13 of 50)
Source: Rummagene, which extracts columns of genes from supplementary tables. Genes are given as human symbols even where the study used another organism, and not in the table's order.

Column: DataSheet_1.xlsx-Supplementary_file_1-Unnamed_26
Caption: R-packages limma (28) and clusterProfiler (29) respectively. The gene set libraries for GSEA ( **Supplementary File 1**)  Gene set library for GSEA  Click here for additional data file
Genes (1451): ADORA3, KIF11, YES1, NEK2, CSNK1D, SEC61B, ORC1, C2CD4C, SESN2, SIX1, SRSF6, CCL22, PSMD7, ADIPOR2, GHSR, CNKSR2, H2BC11, PPP2R1B, ZDHHC22, FOXO3, EXOSC10, SMPD4, PRUNE1, DDT, B4GALNT1, THADA, ZC3H8, ECE1, TIMP1, NEU4, GAS6, METTL21A, CACNG8, SF3B5, GALNT14, CCND1, ACHE, AMER1, RAB21, PHF23, PKD2, SLC8A1, ADIPOR1, MRPL13, SLC6A4, DDX5, GATA3, EPHA4, ADAR, HTR2B, RPS4Y1, GAP43, SF3B3, NIBAN1, REG1B, IRAK2, OR7D4, DVL1, BTG4, NR0B2, NRAS, TESK1, ODC1, ABCG4, RPL11, MICAL1, NLGN2, FGF2, SUSD4, OPN4, DRD3, MAP3K9, IRAK3, ATG4A, ZIC3, BMP7, VTN, AGER, SASS6, CREB3L1, CCND3, NOTCH2, DMKN, CBR4, WLS, PI4K2B, RAB3IP, MRE11, HPGDS, EHMT2, RANBP2, SULT4A1, S100A7, ADRB3, PDXP, HSD17B12, ST6GAL2, PHETA2, ATP5F1A, FLOT2, DYNC2LI1, ASAH1, LOXL1, PLEK, OTUD7A, NDUFB9, TRAF2, LTK, MPL, NPFFR2, C3, EI24, PNP, CPNE1, HNF4A, RORA, FLCN, HVCN1, CDCA5, MTMR2, DRD2, CYP2R1, HIF3A, CXCL3, GSK3B, H1-8, SLC5A6, CHCHD3, SNRPD3, HIF1A, CEBPG, UBA52, PSEN1, CDH8, CARM1, IFITM3, DNAAF19, YTHDC2, PIGP, SYT4, ADCY8, BCL2L10, VAMP2, CASP2, SASH3, ORC3, BCL2L11, CHTOP, QRFPR, RAN, MCM3, ORM1, B4GALT7, CCL28, TBK1, HSD17B13, GTSE1, HDAC8, AGTR1, CASP8, SLC27A1, MSH6, COPS8, HACD4, UBE2O, PBX2, EIF5B, ABHD1, POLR2E, NSMF, MRPL51, CLEC16A, CCN2, GPRASP3, TCIRG1, FLRT2, STH, NLRP6, PLCB3, DLL4, ARHGAP42, POLR1F, PRDM1, PMM1, ERP29, SCG3, PREB, TNFSF4, HDC, CAMK1, CAMK2B, CASP3, CELSR3, ATL2, PSMD14, LTA4H, FOXF1, CCL18, SP100, EIF4E1B, TM9SF4, PARD6B, NNT, HECW1, YWHAB, CCNH, SNX30, PLEKHF1, MRPL20, LRFN1, RAE1, PLA2G4C, CFAP206, LPCAT1, IL23R, HNRNPU, FANCI, PBLD, HES5, SURF4, SEH1L, KHK, SLC22A17, CREB3L2, PRCC, ITGA2B, DPYSL3, TFCP2L1, GRIK3, GNG2, LEF1, GLRA2, PRELID3A, ARAF, ZFYVE16, ATP6V1C1, CNTN1, LRRC17, IFITM1, OR10AC1, ADCY4, JRK, ZYX, PARN, PLXND1, CCNF, AKAP5, BBS4, KLF2, CCNT2, UBE2N, MCM7, CXCR5, ERBB4, AGPAT3, TNFAIP3, WNT2B, EPHB3, ARHGAP35, ADIPOQ, TBX21, GABRB2, TRPC1, FGF13, PDE4B, MTMR7, AQP1, ERAP1, PPP3CC, LATS1, TEAD1, BAX, NBL1, ZKSCAN4, IFNL1, BMI1, CSF2, RAB1A, MAPK8, MAF, UBR4, GOSR2, ALDOA, CBLC, TWIST2, CHMP2B, WNT2, MUSK, ATP4B, CHEK1, NEUROD2, TIMM23B, RIGI, INS, CHD5, PIK3R4, EXOSC9, PLCG1, PNLIP, SHC4, FGF22, KRCC1, DEFB118, EFNB2, CDK6, BMP5, MST1R, CCAR2, CPOX, NODAL, PLEKHB2, ATP5PO, ACTB, E2F2, CWC22, NHEJ1, CD40, ACSS2, CDK12, ITPR2, MAL, COX7C, UBB, SHMT1, CCL3, C6, ATP1A2, GPSM2, FLRT3, SLC38A5, FOSL1, TGFB3, RNF34, ROCK2, ABHD5, FASTKD4, ERRFI1, VTI1B, AGXT, PHLDB1, E2F1, LIN7B, PRF1, AIMP1, CRACR2A, UBXN1, TAS2R42, HIP1, APOC2, LSM10, SMOX, GAL3ST3, KIF20B, TCF21, NUP62, PAK2, FADD, YWHAQ, GALNT11, RAPGEF5, CLN3, LGALS3, CRHBP, ENG, BMPR1B, CCDC22, RNF6, GPS2, SLC34A3, PDE6B, RHOU, LCAT, ALOX12B, HK1, SLC26A4, CLN6, SLC11A1, HAS2, GPC1, CDH6, TNIK, RAF1, IFT74, PSMD9, INPP1, SQSTM1, RELA, B4GALT2, OMD, RGR, BAIAP2L2, PIK3R1, ARRB1, TLR6, SPPL2B, BMPR2, AHR, ADRA1A, PPCS, CDA, SIRPB1, PBX4, SLC22A1, IFNL3, BRCA1, FXR1, DDRGK1, CAMK2D, PGK1, LONP1, ITPA, PDGFB, GATA6, AP4M1, GPSM1, FKBP6, EFR3A, XRN1, RIMBP3C, ERCC2, DVL3, ARL2, TSPAN33, PTPRS, ING2, MTMR8, SUV39H1, ANAPC10, SULT2A1, SOCS3, CITED2, CACNG4, CSF1, TRPM2, EDNRB, CYP1A2, AQP7, EFHC1, TNKS2, ADRA1D, PHIP, NKX2-5, CNTF, NUP88, HSF2BP, C5AR2, XRCC6, DAB2, RAD51AP1, PAK4, ERCC5, NDUFV3, CLIC6, MTRR, ACADSB, ADAM8, ZNF16, KIR2DS1, PHKG2, CDK5RAP1, ARPC1B, TAOK1, UBE2D2, RNF4, HDAC2, RPL26, KANK2, GPR22, AMBRA1, MIS12, WNT10B, AK5, PTPRJ, SLIT1, DCTN1, EIF4A3, SRC, CD151, CCDC141, CPEB3, LMOD2, LRRC7, RPS27A, SPZ1, SLC7A13, AVIL, ITGB3BP, BCL11B, SLIT2, ALG1, CALR, ASCC3, IL21R, DEFB4A, MYH7, PC, AURKA, RPL12, SCN5A, ADCY3, PLA2G4A, EHHADH, ECT2, BAG6, EXOSC8, AKT3, CDC73, BAIAP2L1, PRKAG2, TSSK1B, AFMID, IFIT5, IFNW1, PIP4K2C, SLC26A3, WDR24, TCOF1, S100A8, IRF1, PANX1, PPARGC1A, STX11, ANKRD2, CYP11B2, PTEN, PCK2, NLGN1, SPG7, SOS1, PPRC1, FOSL2, UQCRH, TOP2A, LLPH, IL1RAP, ALDOB, ADCY5, SF3B4, FYN, GADL1, CHMP1B, CCL5, SLC3A2, PMAIP1, ATP6V1E2, KLKB1, CAPNS1, SPPL2C, ATF2, BLM, FGD4, NEO1, STMN1, KCNE3, RAB20, EXTL2, PDK1, SGMS2, IL17D, BRCC3, GDF1, ABRAXAS1, WWTR1, NKX2-1, NCF1, PGAP2, DDX3X, ALOX15, CDH3, RXRB, NLRC3, CFAP44, HYAL2, CNN1, CYP1B1, SHC1, JAM2, TLR3, SRF, PLG, VPS53, RTEL1, CYFIP2, RB1, WASHC2C, ZFAND4, DELE1, ARPC1A, CCDC125, TAF1D, PGP, APBB1, CEP164, SMG6, HSPA1B, THRA, LDHA, CXCL1, RIC8B, HTRA3, SLC2A3, RAB3GAP1, HSPB1, STS, PARK7, SLC11A2, TIPIN, DMD, EPHA1, FBL, TRIM6, RNF115, LBP, MADCAM1, HESX1, RIPOR1, CHMP4A, KCNG2, ENC1, SLC25A29, MRPS15, POLR1H, RNF31, EP300, M1AP, MYH6, CNTN4, MYH14, ERCC4, FXYD7, NUP160, WDR62, MESP1, THY1, CHD7, ABCB4, TLK2, HEY2, SRSF10, RUVBL1, SLC4A1, SLC9A2, HPGD, EBI3, FZR1, TAF9, GRB14, ABCC1, PLEKHA8, WASHC2A, CHMP1A, KDELR2, CTSH, SPOCK1, ACSM3, PSMD12, ELOC, ARHGAP40, NCKAP1, INHA, ZMYM6, PSME2, ZNF24, SLN, JCHAIN, MYC, RAX, SLC23A2, NTF3, TOMM22, ASCL2, TPM1, MAOB, ACAP1, ID4, RTN4R, UQCR10, SDAD1, ELAVL1, AARS2, C5, NKAIN3, RHBDF2, ETFDH, MDGA1, JUND, VPS28, PTGDS, FMN2, ATP1A1, EPHX2, MAML1, REP15, PLA2G4E, MGLL, AKAP6, PPP1CC, PCSK9, APP, GNG8, TBC1D30, ZKSCAN3, RIPOR2, PSMB11, MYL3, CBLB, CD3E, CYP27A1, IKBKG, GBP1, FHL1, OSCP1, PTGER4, UGGT1, TWF2, SNX3, ACAT1, HSPA14, ADAMTS12, FNBP1L, INTS13, HSPA4L, ZDHHC2, RGS14, SPR, KIF4B, NREP, TXNL4A, TP53, TRPC5, C2CD4B, CPNE6, HDAC10, CCL19, PLSCR1, SCN1A, FCGR2B, SEMA3E, PAPOLG, APOBEC3F, EXO1, KIF1C, PMVK, SLC6A18, HEY1, LARP1, SLC26A6, ABCA2, MAPK1, HMBOX1, GPER1, RCHY1, ESRRB, STRAP, SLC4A3, ASNSD1, TNNC1, HTR2C, HNRNPD, CASP9, UGGT2, LPL, GPC2, NUP85, TK1, IRAK1, ZFP36, FZD10, OXER1, UBC, UQCR11, XPO6, DSE, KIF22, OR4C15, SRPX2, PITX2, ERCC6, PLPP3, NECTIN4, CYP2S1, CLASP1, MAP10, POT1, LRPAP1, ATP5MF, SEC14L3, MED16, XPO1, ARPIN, MFN2, ERI1, SERPINE1, DDR2, EGFR, HSP90B1, TOGARAM1, AFAP1L2, RBBP8, AURKB, SLC2A2, SOX4, UCP1, PRKACG, NTN1, TAF9B, SRI, CAPN2, ADIRF, BAZ2A, HEATR1, EPHA3, DOCK1, MRPL11, SOCS5, TBC1D14, PRKN, ABL1, FARSB, RIMS1, TRADD, MTHFD1L, ADRB1, CHMP4B, KMT2E, EDC4, PIGW, STXBP3, PACSIN3, IFT46, CD80, STARD10, TENM1, HFE, GPNMB, AKAP9, TMEM14B, PROKR2, TGOLN2, DLST, APOE, RPS5, RUVBL2, SLU7, SLC25A22, STX17, MORC3, MTMR6, UBE2D1, ADRB2, ACP6, SEMA5A, SRSF3, GPR157, DUSP10, CDKN1A, ABCD1, CSRP3, PCDHB9, PDCD10, ZSWIM4, PROC, FOXO4, SCARB1, CEP250, ZNF154, PLA2G1B, BCAR1, NOBOX, LRRC19, SIDT2, HACD2, LRRIQ4, PEX11B, SPP1, NOTCH1, ZMAT1, POLD1, NKX2-6, RAB7A, PIK3R3, TTLL11, RNF139, MSR1, ACBD5, UBASH3A, RAPGEF4, ITSN1, UMOD, TRIM27, RFX5, DSN1, SMG5, DVL2, LIMD1, TSLP, BAK1, ADCY1, FMR1, GCNT2, EXOSC4, FBP2, CDKN2AIP, CSN1S1, LGALS9, BECN1, PIK3C2A, TUBG1, CHST12, FUT8, S100A12, PEX7, RAC2, HSD17B3, MAP3K7, PTPRM, KAT6A, ST3GAL1, UXT, MYOC, VPS4A, RSF1, PDCD6, ATXN7L3, SPRED1, ANAPC16, MCTP1, NR1D1, LAMC1, EIF4E2, ELOVL3, MTFR1L, KCNC2, TRIM5, MYOM1, MTMR1, SCNN1A, ATXN2, ITGA8, PRELP, MTMR4, SGCD, TAF1B, CCL13, RGMB, ZC3H12A, SIN3A, SHH, SLC16A3, CIB1, REG3A, RAC1, NUP188, TAF8, INSR, BRS3, PFN1, HPSE2, GRK2, ODAD3, SNCA, RALB, DYRK3, TLR9, HES1, DAXX, PLK2, WNT4, GALC, ADCY2, MAGI2, NKX2-2, POLK, COL9A3, B2M, SLC29A3, EZR, ROR1, IDE, NOD1, CCNB2, FOXE3, CHRM1, TIPE3, CBL, TRIM71, PHF20, USP54, KCNJ3, IL21, E2F7, SNX32, XBP1, IFT54, SLCO1A2, SLC38A8, TNF, ORAI1, ATP2C1, RAPGEF6, CHAC2, TLR4, ITGA6, LMOD3, ST3GAL5, IPCEF1, DHCR7, SRGAP2C, STC1, GALNT18, PROK2, PPM1F, UNK, CYRIB, SHCBP1L, ZNF304, ZNF675, AQP3, GTF2B, TMBIM6, RGPD4, SBNO2, SKIL, POLN, CORO1C, CLP1, FPR2, GLT6D1, RREB1, GAL3ST1, NOX1, NEXN, REG1A, TTN, UBASH3B, CYP11B1, PRL, AP5Z1, HADHB, SLC38A7, ZNF706, HRAS, FCER1G, PPP1R11, AACS, NOD2, ANK3, MVK, FASN, CETN2, POLR2G, CCND2, BMP15, CHORDC1, INPPL1, DLL1, SYT12, H1-5, FGB, EXD2, EXOC1, IL2RG, AQP9, WDR46, PTGS2, SCX, PPP1CA, XYLT2, ANKRD53, HBEGF, HCK, NEDD4L, UGT1A5, ATP7B, PSMB10, GSK3A, JPH3, DRD1, GATA4, ANKRD1, VCP, RRS1, ADCY6, ICAM1, PAK3, DDX6, COX11, BMAL1, EPHB2, CALM1, KHSRP, CXCL6, APH1A, CYP7A1, STXBP1, ROMO1, ELOVL5, SAA4, ACADVL, RBM8A, TRIAP1, HLA-DRB4, SLAMF6, LY6G6C, FCGR1A, CALM3, CHMP6, SLC25A42, TRIM28, GRM2, ATP1A4, CYP2F1, SPX, TIMM13, KRT6A, VTCN1, MESD, PFAS, ITGAL, TUFT1, TANK, PELI3, ST8SIA3, DYNLRB1, LRP5, SLC1A6, MT1X, RPL18, NR1I3, ABHD4, ADCY9, STAT5B, HBB, CD86, CREB3L3, LRP6, ABCC10, SEL1L, PARD6A, KCNC1, RIMS3, C1GALT1C1, AKT2, LRRK2, ITK, ATP5F1E, NUP35, NPAS2, JAK3, PIF1, DGKA, NFE2, PSMC3, PIK3CD, WFIKKN2, PDLIM5, PRKCD, CCR7, EPO, GPRASP1, WDR3, RUFY3, USP10, HK3, KCNE2, DOCK10, NDUFV1, NMRK2, WNT1, PTPN22, MAX, PRPS1, NWD2, EMD, PLD6, SGMS1, UBR2, FFAR2, SCN4B, CELSR2, NXF2, AFF2, UBE2L3, GLS2, RPL13, NPPA, RAB25, FLRT1, URM1, PIN1, FLG, FRAT2, CENPA, RAB40A, TRMT112, THBS1, MYD88, SH3BP5, LRP1, PAK1, LILRA4, ERBB2, ISY1, CYFIP1, BCLAF1, PPP1CB, ASPA, MPG, HAO2, CXCL10, NMD3, CHP2, TUT4, ST3GAL3, ASAP3, MICALL1, UFL1, NTRK2, MAPK7, SLC23A1, YY1, PTPN23, RPS3, CERK, RANGRF, MSMO1, NPRL3, HMGB2, MT-ND5, NUP42, RBBP7, SLC30A8, EVI5, DNLZ, LEP, UBR5, AIF1, ADCY7, RAB40B, STX7, GPR183, CEP85, APOA1, PEAR1, FAM120A, CREB3L4, CXCL17, MAP3K5, CERS6, PYCARD, ACAT2, SORT1, SFRP1, PDZRN3, NRDC, LDHD, MTMR3, PLB1, PPIH, GNS, RPL29, EIF4E, CHEK2, PLPP1, ATP5MG, H4C9, AATF, TRIM26, RXRA, NCLN, BRSK1, PTGDR2, NLRP3, NPHP3, SPAST, ARID4B, IGSF8, NIPBL, GNG4, RIMS4, TCL1A, CD5, RWDD1, PSMD4, CUL1, SCG2, CAMSAP3, LDHB, DDR1, HSPA13, GABRB1, MILR1, GRM7, AMOT, SESN1, ASAH2, LAMP2, SLC25A36, ASH2L, HEBP2, H4C8, OR1E2, TSG101, POLR2A, HSD17B4, MLH1, CASP4, IFI16, ROCK1, NDEL1, HEXA, LDLR, PLCE1, ATP6V0A4, COA8, PNKP, CXCL8, UBE2K, SLC12A8, MAP3K21, PNPO, NLGN3, GALNT10, RACK1, LRP2, ZNF274, NSD2, OBSL1, JPH2, CCNT1, LCE1A, SLC9A1, SPOCK2, CORO1B, BRCA2, TMED10, MAGEA3, PCBP1, BGLAP, CTNND1, CT45A1, SERPINB12, NDUFB6, DPYSL2, AGTRAP, COX6A1, PIK3R2, TNFSF12, SH3BP1, MAP3K20, SNRPD1, MLLT1, NUP205, LTF, PRSS2, PRKAA1, MAP2, DHX9, FIS1, NUCKS1, CH25H, PLAAT3, DUOX1, CASP1, INPP5K, GLI2, TFAP2A, SLC44A3, NOLC1, GPHN, RELB, FXN, NDUFAF7, ANP32B, ABCA1, SRSF7, PDHB, PSMD10, IL6, PTTG1IP, FOXO1, CDC14C, CTNNB1, SPTY2D1, CALML3, RYR2, KIF24, ZNF268, FOXC2, NEUROG3, RNF114, ZFP36L1, GBA1, AKT1, NLRX1, TRPC7, CDH7, PSMD6, NOCT, S1PR1, PKN2, FUT9, MAGEA2, PRICKLE1, HNRNPF, NDNF, VPS26A, DCAF1, CHSY1, KLK6, LRP8, CLU, ATP6V0D1, MBP, AGPAT1, GLI3, NVL, FOXM1, PCSK5, ATP1A3, STK4, BST1, LGR4, SNRPC, NCAPH, MAD2L2, CATSPER3, DGAT2, DHX8, IPO5, BLOC1S2, TGFA, C4B, TOMM7, ATP5F1D, DBH, NCKAP1L, CAPN3, EEF1AKMT2, HSD17B7, BBC3, CHRM5, RAG1, VTI1A, ITGB5, NUP58, STX1A, CENPS, CKMT2, RHOT1, DHX36

Column: DataSheet_1.xlsx-Supplementary_file_1-Unnamed_27
Caption: R-packages limma (28) and clusterProfiler (29) respectively. The gene set libraries for GSEA ( **Supplementary File 1**)  Gene set library for GSEA  Click here for additional data file
Genes (1464): SLC38A2, RPL11, SCN4B, SMAD2, GPC2, BRCA2, ISCA1, TRPM4, CHORDC1, MDC1, TRIM25, E4F1, SHH, UBE2L3, RAB43, MCF2, OR5M11, BECN1, YAE1, NEUROD1, SERPINB12, GBA2, TRDMT1, ABHD16A, SKP1, PACSIN3, CTNNB1, GPR183, TIMP2, LFNG, TRABD2A, B2M, PRKAA1, LRP2, GRIK4, EXOSC8, PRKCB, ECSCR, RPE, MYH14, BAG1, PALM, RXRA, CIB1, SLIT2, RBBP4, LNPK, MYPN, TM7SF3, BCL2L12, TRIM11, WASF2, ASAH2, SLN, NHLRC1, HYAL1, CDC123, RORA, ATM, PSMB2, SPPL2B, ADRB3, COL12A1, TPM1, CCR7, UBE2D2, IRS2, NOD2, SDCBP, ALCAM, YWHAG, BRK1, ADARB1, ADAM17, SIPA1L3, PCNT, ATXN3, MAP3K7, ELOVL6, THG1L, GLT8D2, CAMK2D, POLR1F, DDX3X, AMER2, ELL, ZCCHC7, ADCY7, TESK1, YY1, NKAIN2, PTPRK, ADCY9, BDKRB2, SRSF4, XRCC3, COX10, NMD3, CLU, ZDHHC8, MT1X, RNF4, ATP23, EIF5A2, NUP62, EXOSC3, NXPH4, PLK1, RAN, JAK2, CDK5RAP2, PIK3R2, MAPK9, FGA, TANK, PTGIS, EPO, ATP5F1A, ARL13B, ADD2, ITGA7, AQP9, HTR2B, HBEGF, ATF6B, SRSF9, GGT5, PLPP3, PSMD13, SMC4, S1PR2, TFRC, KCNC3, CENPT, ZNF568, PDIA3, FOXO4, NDNF, UBE2O, CHRND, LRP1, ADCY5, GGT1, ATP6V0A4, RELN, ARSA, BOD1L1, GAS6, ADCY3, EXOC1, MYOM1, PMAIP1, NOP2, GNG3, FSTL3, ADCY8, SLAMF1, PARD3, MEIOSIN, WNT3, PARM1, SLC39A8, CH25H, OXCT1, CCL16, ANKZF1, ABCG1, TNFRSF21, IFI6, IHH, N4BP1, PYCARD, GPR65, FOXO6, PLA2G6, NCF1, ROCK2, KIR2DS2, PDE4B, MCAT, PPBP, BLOC1S1, HSPA4L, CPEB4, METRNL, TRMT112, ERBB3, TEK, CLIC5, WFIKKN1, BACH1, ZMAT3, PLD6, CACNG8, PDXP, VPS33A, XPA, NRAS, RAF1, NLRC5, LRRK2, STMN2, S100A12, INS, TRPM2, RETREG1, PPP1R3B, CHRNG, UBE2D4, SIN3A, URI1, GABRB1, C2CD4A, HCFC1, DRD2, NOP53, PEBP1, TRIM16, TBK1, SULT1A4, DACT1, CST5, AURKA, PCK1, DLL4, NTN1, RPL9, UBE2L6, GHR, ECT2, RILP, CCNL2, TELO2, LGR4, SIAH2, BCL10, PSMD3, HACD3, BANF1, NCK2, RIMBP3B, GLYAT, TIMM50, SRSF7, RGS16, IQGAP1, PROS1, POT1, GRK2, APELA, PIK3R4, HAO1, MPHOSPH10, NEK4, HRAS, ZBTB1, IL12A, RASD2, PLA2G5, EHHADH, CACNG5, PRKCG, ERCC5, RTKN2, LIN7A, NETO1, HSPB1, IL2RG, KIF3B, EMD, NHEJ1, CAMP, PIK3R1, ACSS2, FXR1, SLC1A5, RHBG, NIBAN1, H1-0, GNG10, RTN4R, PF4V1, WNT11, NEXMIF, LOXL2, GPRASP3, NDUFB9, ADRA1A, PTPA, SOSTDC1, SLC1A4, CCR9, VTN, TSPAN13, RPN1, BMAL1, LRP8, SLC1A7, SKAP1, BACE1, FOXA2, TRPV6, CXCL17, ALG8, RELT, NLRP3, ZNF304, CCNT1, GRM1, FPR1, TARS2, LMOD1, KRI1, DCUN1D1, ERBB2, ATP5PF, PLCG2, BBC3, MIEF1, CD86, TAT, MT-ATP6, CDH5, HSF2, IL1B, BICD1, SYT11, DVL3, CLOCK, MFN2, VPS11, CUL3, HTRA2, RAD54B, CD14, RIGI, EPYC, GATA3, SP100, MYL2, TOP3A, NEDD4L, CSF3, SERPINE2, POLD4, CSRP3, MUC1, HMGCR, PLA2G3, CCL5, GNG7, SNX6, ATP1A2, ASCL1, RAB1A, PGK1, GAPDH, VPS4B, SLC46A1, TERT, ADRA1B, ABCA10, SCX, BMPR2, ATP12A, PTPN3, LDHA, CRP, PHACTR4, PPP4R1, PDGFA, KCNK7, ARF6, VPS52, HK2, PPP1CB, LATS2, PFN1, DEAF1, CHRM1, PCSK6, ADCY1, GNG4, CALM1, UGGT1, CYP11A1, PABPC4, UBE2N, GTF3C1, SEMA5A, JAM3, KIF23, ST8SIA4, SCNN1G, BASP1, H4C11, PIK3R3, MYL4, GPLD1, TRIP11, CYB5R4, BTG4, ENG, SOCS2, HDC, EXOSC10, C5AR2, SYMPK, EXT1, RPF2, RAB11FIP1, TLR6, ATP6V1H, TNFRSF13B, PARN, NTF4, OGDHL, SLAMF7, SLC8A1, ALDOA, INPP5K, SACK1D, HERC6, CD40, MYB, DDRGK1, CRIM1, GHRHR, MNX1, PROK1, GHRL, ABRAXAS2, CNTN5, PDK3, NUSAP1, PLEKHH2, CXCL1, WBP4, EDA2R, SPRR3, VTI1B, BCL2L10, HMOX1, EIF2B2, CYP3A4, NUP85, CD274, ACADM, HSP90AB1, HAS2, IL23R, ACOX1, FYN, PPP1CC, ICAM1, EXOSC7, BAZ1A, RAC1, PRKX, FADS2, OR5A1, DMD, BABAM2, ALAS2, STX1A, DDX6, SCN3B, CLN8, UNG, KDM1A, CCNH, SRI, ALOX5, ACACA, LAT, LDLR, ELANE, RHOT1, MAOA, SLA, ST3GAL2, WNT4, DHX9, EGFR, IGSF22, CTNND1, HEY1, CORO1C, PDE8A, ELOVL4, TLR3, NPPB, SLC25A33, SF3B3, UBB, SNX3, CATIP, KDELR2, RASGRP1, SHC1, UBE2D3, TUT7, LRRTM1, GRB10, BID, C4BPB, OGT, SHC2, DPYSL3, NES, RPL12, BMP10, PADI2, ADAP2, ABHD10, HK3, ZNF593, ACHE, XCR1, TIPIN, TPMT, RAMP3, ZC3H7B, ITGA2B, GALNT10, AGAP1, RS1, GNG2, TRIB1, SKI, CASP8, KHSRP, MICALL2, TMEM165, BABAM1, IL12RB1, LOC102723475, TGFA, LBP, SPRR2F, FKBP11, SLC12A9, MAP10, TKFC, CCND3, CNKSR1, HSD17B7, S100A6, AKAIN1, PIGO, USP33, VSTM5, DGKA, CHST11, NOD1, IGF1R, SEC14L3, SLIT3, GIMAP7, ALOX15, NKX2-5, NLRC4, HDAC2, SLC26A7, IL17F, SC5D, CYP46A1, CNIH3, LRTM1, ADGRL3, FGF23, CREB3L4, MYOM3, PDE6B, INSR, HACD1, CYFIP2, FIS1, BLZF1, NXN, COX6A2, LGALS9, CD300LF, LOXL4, SRSF1, MDK, SELENOK, RAB20, GMPR2, HSPA13, ADRB2, SRGAP2B, HACD2, MSMO1, OTUD4, CPEB3, ADAR, LCE5A, COG7, GHSR, NOB1, NOS3, ROGDI, CUX2, KNG1, PRKN, EVI5L, OAT, C4BPA, PAPSS1, KCNE5, NDUFV2, SCOC, LRRC55, CNOT2, ZNF385A, MAP2K6, CPNE6, FGF2, RNF8, ALOX12, PAK4, LEO1, LY6G6D, WNT10A, SEC11C, SLCO1B3, KCNC2, SLC32A1, CD34, PAK3, BMPR1A, DPH3, HMGB1, TOP2A, C2CD4C, TWIST1, STN1, KCNN4, TBXA2R, PPP4C, PARL, CLIC2, UBE4B, CPT1C, GAL3ST3, SLC1A2, PKD1, CHEK2, SH3BP4, PDGFB, SLC4A2, HEXA, NUP37, KLRG1, NET1, GCNT2, PFKFB2, AGRN, SF3B4, ANKRD33, PSMB10, CHMP4B, KIF11, BCAR1, ACSM1, GOLGA7B, RIMS2, C3AR1, PRSS2, SLC27A5, SMG7, CCN1, BLNK, ATP5MF, NUB1, RPS3, SPPL3, SLC22A13, SLC8A3, MDN1, ABT1, CYCS, TAF7, DSEL, JUP, NEURL1B, LONP2, PDZD7, MRC1, HSPA1B, NPSR1, IFNG, INSL6, SSR1, IL6, CTSH, PTPRZ1, CREBBP, DCLRE1A, CLCF1, E2F1, DUSP10, AQP7, C3, ARHGAP44, SLU7, ITPR3, USP53, PPP3CC, TATDN2, STX19, ATOH1, THY1, ARHGAP35, PXYLP1, PSMD8, HOXA5, SGMS1, PCSK1, LEP, ITGAV, GLDC, USP51, CDC23, FGF12, RPS27L, HTR1A, CARS2, TWF1, DPP10, TRIM21, HPN, CTCF, ARAF, SUPT6H, BAIAP2L2, ZC3H12A, FBP2, RXRB, NUP205, BMP5, UBXN8, PANK2, BLOC1S3, SRSF12, DNAAF11, TMED10, PLA2G4B, TBX21, VTI1A, PPFIA3, GNB2, CSF1R, PON1, SRF, CHMP4C, UCHL1, SOD1, ITGB3BP, CLN3, SNRPE, AKR1B1, GPHRB, MT-ND5, TULP1, VPS18, CHRM3, SLC16A4, CYP1B1, CEBPG, NGFR, KLK3, NR1D2, PCBD2, AGGF1, CREB3L3, KCNE3, ATP5MC1, CDC14B, CT45A2, AGPAT2, SRC, MOG, CD80, RPS27A, PARD6B, MRPS12, LDHC, KLK8, ACAN, AP2M1, TOPBP1, CEP76, TLR9, RIPK2, NUP188, EFNB2, DVL1, TRIM13, SOX9, CDKN1A, CREB3L1, URM1, RAB21, PLA2G12B, AP5Z1, PLPP1, STMN3, ADGRE2, MSX1, GJC1, CLDN2, SETD2, NR1H3, MRM2, TYMP, GOLGA8B, PDPN, IGF2BP2, IWS1, FRK, CD2AP, GPS1, PABPN1, C2CD4D, LMF1, WDR24, MAP3K5, MTA1, NIBAN2, EHMT1, PAFAH1B3, ITIH4, PSMB11, UBR1, STK11, ZMYND11, CAPZA1, PGM1, ZDHHC3, ABCB7, MTMR2, NDUFAF8, RTEL1, IFITM5, PPARGC1A, SFRP1, NSF, LTBP4, MEN1, KIF14, TSPAN6, AURKB, TRIM28, RTP1, FLRT2, ARRB1, PSMD7, STXBP1, DDC, FZD2, CDH1, NDUFA13, FTMT, MAPKBP1, C7, CCL21, NOL3, RALA, FOXO1, MTMR6, MYC, SIX4, SNCA, KNSTRN, RELB, NDUFB8, FGF20, RAB3D, TIGIT, RPAP2, MTERF1, SPATS2L, RNF216, FAIM2, RAP1A, HRG, CD177, IPPK, NCEH1, NKX3-1, MYOM2, TRPC3, APOD, HMGB2, ZNHIT1, FMR1, GLRX, SIX2, PAPOLB, NEK2, EPCAM, AKAP9, DOC2B, DEFB1, CFL1, SIRPB1, ASCL2, MAP3K20, MTMR7, ABHD2, SLC30A9, CD63, GLB1, PKHD1, MCM2, GATB, MIXL1, SLC3A2, LPL, FGF13, ABO, CHIT1, AKT3, GRIN2A, TRRAP, PTBP1, SWSAP1, NTRK2, MIA3, TNFAIP3, CASP9, TFPT, CROT, PDE8B, GPER1, NLRX1, ASB3, STK3, HFE, OGG1, ZNF423, PAPOLG, TAF1A, ABRAXAS1, SH3BP1, MC1R, DENND3, SNX5, WWC1, PHIP, COXFA4L2, TNPO3, IFNB1, STX3, FA2H, ACAT1, NRP1, PPP3CB, KLK1, PRMT6, HIF3A, CTSV, SUMO1, NXF3, PLA2G4F, TNIK, MBD4, SERPINE1, RACGAP1, DHX36, ILK, DLGAP5, RPL35A, CCAR2, UCP3, ALOX15B, SLC6A6, EP300, NKX2-2, SKIL, NLRC3, PRKAA2, CD24, LRP5, RAB40C, AGTR2, PTPN6, CHRD, CROCC, ABCA7, FAAP100, MAPK14, HSPD1, CTSZ, RBPJL, IFI30, PRKCD, HABP4, SET, TRPC4, CLCN3, RB1, SLC38A7, MYOC, CPNE3, SF3B6, HLA-DRB3, AQP1, LRP6, UBE3A, UBA7, PRDM16, PLXNB1, SYNPO, PTEN, ALOX12B, CPA4, AURKC, ADCY6, ATP6V0A1, ATG3, ARPC5L, BRD7, SLC7A11, CHAC2, TSG101, PPP1R2C, DOCK2, NSD1, HES5, COX7C, SP1, KLHL12, CSF2, GABRB2, FNBP1L, EI24, ATL3, NFKB1, GPNMB, LARS1, GDF3, FGFR2, HMBOX1, NXPH1, CELF4, FLVCR2, SLC19A3, EXOSC4, AKT1, PHB1, GCNT3, E2F2, LPAR1, AKT2, TRIM8, GAL3ST4, PDE4A, UCP1, ULK1, SCIN, SLC23A1, PCMT1, ADCY2, KCND3, RIPK1, HCN4, CHMP1A, ADAMTS12, TES, BRCA1, IL12B, GPC4, MAP3K8, PLCE1, TAF1C, ROR1, PIP4K2B, CDK5R1, JAG2, ADH1C, LSR, ZNF207, RAD9A, ERI2, CX3CL1, GLA, CALML4, RHOT2, NOTCH1, NF2, CALCR, THBS1, CFL2, CREB3L2, MYLK2, RGS14, NUP88, NLGN2, CD36, ABHD3, PARD6A, KCNH7, CDKN2AIP, MAP2, HDAC9, HOXA7, AGPAT4, CAMKV, TIMP4, PHETA1, MICALL1, YKT6, ADRA1D, TREM2, GNGT1, UHMK1, SLC5A5, THEM4, YWHAE, DRD4, OMA1, ERCC2, GRIK1, TM7SF2, ALPI, HES1, BDH2, C1QTNF3, PTPDC1, PSMD9, UBASH3B, CTSS, SPTLC1, OPHN1, PDCD6, APOBEC3G, DOT1L, SESN1, HOXB1, LEPROTL1, HECW1, KDR, ADAM9, HSF1, CAPZB, GLI1, IRS1, NECTIN3, COMP, IDI1, ZNF746, H2AB1, NKX2-1, PTK2B, IFT54, ADAM8, KCNK5, MST1R, RNF139, CLN6, ATP4A, PTPN22, PAK1, AQP3, RSF1, UBE2D1, APP, ROR2, PIK3CD, RGS9, BCL2L2, TCOF1, MT2A, LEF1, WNT2B, PNP, ALOXE3, GSK3A, WDR45B, EPHA4, PKD2, IFT38, ARV1, HSD17B6, CCL4, RAB40B, SCFD1, WNT8A, ODAD3, PIGZ, SMARCAD1, STING1, SULT1A1, PTK2, IBA57, WNT1, POMT2, TLR4, SAP30BP, CASC3, CYFIP1, XBP1, SPTBN1, STRA6, NKX2-6, LAMC1, SLC35H1, NUP153, OTUD7A, LRRC3, TMEM108, SLC4A4, SIGIRR, UGT2A3, DVL2, CFAP46, AP1M1, CYP2J2, TRIM27, IRAK3, SLC13A1, FRZB, FOXC1, RNF6, FZD10, SERPINB4, COX6A1, CALM2, CRACR2A, KAT5, POPDC2, EPHA1, POLR2A, TTBK1, TNF, S100A8, TENT4A, CPNE7, NDUFB5, STX12, ITLN1, KIF13A, MAPK3, PDCD10, RNF5, PARK7, PRELP, NOX4, IFITM2, CDC27, FADD, FUT3, IDO1, SNX12, GPAM, HNRNPU, JPH4, VPS4A, ADIPOR1, ZNF268, BAX, IDUA, PLA2G4D, TNPO2, LRRC14, NOA1, STX17, ARHGDIB, AGTR1, PDCD4, RPS4Y2, FADS1, HNRNPR, ARHGEF10L, ARHGAP21, ANKRD7, RPL14, GRIA1, MTMR4, CD81, ATP5F1D, SNCAIP, EPRS1, ACTG1, CSF1, SRMS, XPO5, RB1CC1, SLC16A12, CNOT12, RAB1B, NPRL2, IL17D, GATA5, ZFP36L1, SMNDC1, POLD2, GTF2I, PCDHB8, NLGN1, MAMLD1, SOX8, RUVBL2, NCKAP1L, ST3GAL4, GSK3B, GLS, NLRP7, PCK2, PRICKLE1, ARPC1A, FDFT1, FGF21, MARVELD3, HS6ST1, ZFP36L2, OR13F1, CLTRN, SKIC2, GPR35, MRPL4, FANCM, GABARAPL2, CXCL3, SNRPD3, HMGN1, FLVCR1, PSMD14, CDH7, OR7D2, HSPB7, CLP1, ATP6V1C1, IFI16, STRN3, CST4, ROCK1, MAGEF1, SPRR2A, TP53, CTSK, L3MBTL2, GSTA1, PRKCE, MAP2K2, RAD51AP1, CNTFR, CCND1, MRPL12, SYT3, AMMECR1, SMAD3, NLRP8, GNG13, CALML5, UGP2, KANK1, ZNF395, PC, KIF4A, NFE2L2, SUFU, TP53INP2, PLEKHF2, ACVRL1, POLR2H, EIF4A2, CAB39, HJURP, ATP5F1B, CDK16, ACVR1B, E2F8, RAD54L, DCP2, RELA, IFNL1, F11R, TOMM7, ATP1A4, DGKH, PTPN23, GLUL, YAP1, KCTD17, ATP5IF1, AASDHPPT, DLL1, MYH6, WASHC1, TBX2, IDS, GADD45A, RDH11, GNG11, RET, IFNL3, KCNJ4, NF1, SUPV3L1, LBR, CYP1A2, SLC25A27, LVRN, GBP5, CSNK1D, GML, SEMA3B, PTS, SLC22A3, STX6, CXCL9, DAZ1, ATP6V0D1, RPS4Y1, TPR, FLT3LG, GABARAP, KIF1B, STC1, ATP6AP1, TACSTD2, TFAP2A, PRSS1, MAGOH, POMP, NUP160, FCER1G, NLRP4, FABP2, BAHCC1, FUT8, CLASP1, DDX5, PSMD6, IL27, NCSTN, GDF1, SLC35B1, NUP107, ADCY4, FXYD6, ARF1, POLR2F, POLN, NDOR1, NTF3, RAC2, CNOT7, RMDN3, TMSB4Y, ITGB7, SLC38A3, YTHDF1, EPS15, CCL19, CSNK1E, PCSK9, NGEF, ZDHHC21, CHTOP
